Source: Rummagene, which extracts columns of genes from supplementary tables. Genes are given as human symbols even where the study used another organism, and not in the table's order.

Genes (14): SORBS2, NAA60, RPL34, SCARA5, NR2C1, FTH1, LRP6, FSTL1, THBS1, CD81, SOAT1, H1-4, SLC75A1, RPL7
Column: 12886_2022_Article_2592.nxml--Total
Caption: We compared the proteins enriched by GO and KEGG (Fig. 6). A total of 1**4**  Differential proteins from GO and KEGG enrichment analysis14SCARA5MFSD10FTL1SOAT1RPL7RPL34FSTL1FTH1THBS1TGF-β3CD81SORBS2LRP615NAA60NR2C1HIST1H1ERGD1559896

Paper: PMC9482189
